Paper: PMC6188778
Source: Rummagene, which extracts columns of genes from supplementary tables. Genes are given as human symbols even where the study used another organism, and not in the table's order.

Column: pone.0205668.s001.docx-0-All_samples
Caption: reference genes notably changed in ranking order from sample to sample (Table 2 and **S1 Table**)  geNorm stability ranks based on gene expression stability (M) values, where lower value indicates more stable reference gene.(DOCX)  Click here for additional data file
Genes (10): UBC G6PD PPIG TIPRL TBP RPS21 GAPDH MDH2 RPS24 PTPA

Column: pone.0205668.s001.docx-0-Abiotic_stress; pone.0205668.s001.docx-0-Genotypes
Genes (9): F2 MDH2 G6PD RPS24 PTPA GAPDH TIPRL TBP UBC

Column: pone.0205668.s001.docx-0-Tissues
Genes (9): MDH2 RPS21 UBC TBP RPS24 TIPRL F2 GAPDH G6PD

Column: pone.0205668.s004.docx-0-All_samples; pone.0205668.s004.docx-0-Abiotic_stress; pone.0205668.s004.docx-0-Tissues; pone.0205668.s004.docx-0-Genotypes; pone.0205668.s003.docx-0-All_samples; and 11 more
Caption: the best stable finger millet reference genes in ‘all samples set’ (Table 2 and **S4 Table**)  DeltaCT stability ranks based on average standard deviation (SD) which is inversely proportional to the stability of the expression.(DOCX)  Click here for additional data file
Genes (11): PTPA TIPRL MDH2 G6PD RPS21 GAPDH RPS24 F2 PPIG TBP UBC
